Gene lists read by software from the paper's tables and supplementary files (Rummagene). Names were converted to human gene symbols, whatever the organism studied; row order is not kept.

Genes (73): ADORA2A, ARG1, BTLA, BTN3A1, BTN3A2, CCL5, CD27, CD274, CD276, CD28, CD40, CD40LG, CD70, CD80, CTLA4, CX3CL1, CXCL10, CXCL9, EDNRB, ENTPD1, GZMA, HAVCR2, HLA-A, HLA-B, HLA-C, HLA-DPA1, HLA-DPB1, HLA-DQA1, HLA-DQB1, HLA-DQB2, HLA-DRA, HLA-DRB1, HLA-DRB5, HMGB1, ICAM1, ICOS, ICOSLG, IDO1, IFNA1, IFNA2, IFNG, IL10, IL12A, IL13, IL1A, IL1B, IL2, IL2RA, IL4, ITGB2, KIR2DL1, KIR2DL3, LAG3, MICA, MICB, PDCD1, PDCD1LG2, PRF1, SELP, SLAMF7, TGFB1, TIGIT, TLR4, TNF, TNFRSF14, TNFRSF18, TNFRSF4, TNFRSF9, TNFSF4, TNFSF9, VEGFA, VEGFB, VTCN1
Column: sj-xlsx-3-onc-10.1177_11795549251359145.xlsx-Table_SVI-Table_SVI_Correlation_analysis_between_PNP_and_immune_checkpoint

Paper: PMC12340192
